Paper: PMC11805502
Source: Rummagene, which extracts columns of genes from supplementary tables. Genes are given as human symbols even where the study used another organism, and not in the table's order.

Column: elife-87092.nxml-Table_1-Transcript
Genes (19): STAT1, IL6, ADAM17, MMP13, MAPK3, COL3A1, ADAM10, MAPK1, COL1A2, COL18A1, COL1A1, MMP3, MMP9, JAK1, GAB2, IL6R, STAT3, IL11, IL11RA
